Source: Rummagene, which extracts columns of genes from supplementary tables. Genes are given as human symbols even where the study used another organism, and not in the table's order.

Genes (2409): TMEM87B, GATA6, PANK3, GCNT1, SIN3B, TADA2B, SGO2, TOM1L2, SEC23IP, ACER3, BMP6, KIAA1217, CUL4A, CDC42EP4, RETREG1, STX1B, MMD, FNDC3B, ZNF592, SPCS3, RGS17, CTDSP2, NAP1L1, ILF3, RPL22, CREBZF, ARL6, ACOX1, DUS4L, LAPTM4A, BIN3, EME2, NUP133, UBR3, ZDHHC6, MYBL1, ZFYVE16, GPAT4, STAU2, SAR1A, ABCD3, LRRC3, CSPP1, DBF4, C1orf52, LONRF3, RAB2A, LIN7C, TAPT1, SLC25A36, MRPL35, ZC3H13, KRAS, ABHD17B, TMBIM4, CPNE3, PGRMC1, CASD1, RCC1, EFR3A, HACD1, ACTR3, BLOC1S4, CPSF6, USP33, TMEM184B, ATRX, TPD52, PPP6C, DIMT1, NRP1, COL4A1, LHFPL2, RNGTT, SEC63, GOLGA8A, CBLL1, ARHGEF7, BNIP2, PPA1, SRPK2, CEP57, VPS41, MYO1E, STARD9, SEH1L, PPP2R1B, EML4, ARFGAP2, AHRR, ERGIC1, UBE2K, C10orf88, LRIF1, CANT1, PAX6, LYST, H2AC11, STXBP3, ZNF680, UBR2, VRK1, AFG3L2, VHL, ADNP2, CACYBP, LEMD3, DENND1A, RXRA, GCFC2, SETD5, SON, DCAF1, DOCK1, CYP51A1, WWC3, PYGO1, HSF1, FBXO30, STAT5A, GLA, CTNND1, SMUG1, ERI2, PANK2, SUDS3, MON2, HCCS, VGF, EGLN1, BACE2, ZC3H11A, SLC35D1, ZNF24, CD47, ASF1B, BLOC1S2, KIAA1958, PDE4D, UBE2G2, FBXO28, CDH2, RABGAP1, PICALM, PKP4, ABHD3, CCN1, NDUFS7, PMPCB, RAB6A, RPRD1A, SERINC3, OLA1, IQCB1, ADO, SERTAD2, SPRING1, IP6K2, SMG6, ATP2B1, TSPYL1, TRAF2, MBP, CCT4, STXBP1, SLCO3A1, LIN54, RNF207, SNF8, RUNDC1, MPHOSPH9, TMOD3, ZNF529, KAZN, CNOT9, AK2, TNIP1, UQCC2, UBE3A, ARPC1A, C8orf33, STAT1, RAB5B, USP14, ERO1A, DDX3X, UNK, OPA3, ANP32A, AGPAT5, NUP155, ITSN2, SYNE2, WIPF2, NXPE3, CDYL, DTL, USP16, ZNF134, DHX15, PDK2, RBM25, DSC2, IFT57, RBM19, EIF2S3, ZMAT3, SULF2, CHMP4B, SLC35A1, ARL4D, SFT2D1, COPZ1, PCM1, MAP3K7, TGFBI, MTMR12, PPP1CC, DDX51, TIPIN, RFC5, TPGS2, PLXNA2, LIPA, NR2F2, MSI2, STIM2, MANSC1, HMGB2, PDP2, RPSA, RBM27, HS6ST1, RXYLT1, VPS45, APPL1, POLR1D, POLA2, SOCS5, MORN1, SERBP1, ZNF845, UGGT1, MED27, ROR2, SATB1, SLC2A6, PCGF3, DPH5, TANC2, RIN2, PAFAH1B2, PPM1A, GRSF1, VPS13D, TLE4, CDKL5, TOP6BL, TNKS, RBL2, CEP164, TOR1A, ACTR10, NAB1, PRKD3, MTMR6, RPL31, NUP153, USP47, MAP3K15, NUCKS1, PPP6R3, ATG4B, IARS2, DEPDC1, ZMYND11, PPM1F, IGFBP4, NUCLEOLIN, CDC6, TIPRL, COMMD2, MPHOSPH8, PRKAG2, ZNF627, MCPH1, DHX30, GPRC5B, MCAT, ISCU, TAF10, CRLS1, SS18, PRKAA1, TMX1, ZNF33A, CFL2, TMEM216, ERCC8, AKT2, PPP2CB, TMX3, GNAI3, STYX, ANKRD42, STMP1, USP8, NFAT5, SUCO, TRAPPC13, SF3B1, NGEF, PSD3, HOMER2, ARL8B, TSC22D2, H3-3B, FUBP1, PGRMC2, FGD4, KIF5B, LAMP2, BDP1, CENPN, SHROOM2, ING5, MAPKAPK5, WSB2, GALNT9, RRM2B, BCL2, OTUD1, MARCHF6, PRELID3B, ENSA, ESF1, DERL1, ASAP1, IL13RA1, SUPT4H1, KCTD7, GOPC, OSMR, POT1, AGMAT, MYO6, NUP98, NUTF2, ADGRA3, RNF41, TUSC2, SCCPDH, ATP9A, ATL3, NR3C1, STUB1, TMEM9, DIP2B, CDC27, METTL14, OGFRL1, DKK3, SSH2, FBLN1, SYCE1L, GRPEL1, STRN, PUM3, DDHD2, EMC10, ABHD5, RTKN2, SYPL1, PRKCA, GHITM, MAP3K20, ZCCHC14, UBA3, MED28, GPX8, TOMM20, TANC1, SCG5, DCAF16, PIK3CB, RBM22, SRSF7, WDR5, MAPK9, SNX19, GTPBP4, DRAM1, DHRS4L2, CSRNP2, SPC25, SLC22A4, PDCD2, TSC1, MRTO4, APH1A, SMAP2, PHAX, WDR76, NALCN, DCBLD2, C1orf198, ABL1, SLC2A1, PAQR5, ZFX, USB1, CD9, LZIC, USP48, GALNT2, SNX4, TTC32, GPATCH11, ARHGAP35, TATDN1, ST13, CHD9, FLVCR1, CAVIN1, CARHSP1, INTS6, GEMIN5, DGKE, MFF, NEMF, KMT2C, UBE2A, PLD1, AKTIP, DNAJC3, HMCES, TEX10, C5orf15, SLC25A17, SLC33A1, SLF2, TMEM201, LNPK, SRD5A1, PDE7A, SYAP1, PSME3, ARHGAP39, KIAA0930, CD151, WWTR1, USP31, ZC3H7B, TSKU, COL4A2, HSPA14, CCNF, NOL10, CHD6, USP46, THAP10, POLR1C, EGFR, CREG2, CEP70, IMMP1L, UBA6, CYB5R3, RNMT, KNOP1, COQ2, NAT10, SEC23B, NDFIP1, POLR3D, HSPH1, JAZF1, MVD, TARDBP, DPY19L4, CCDC18, UBR5, PCNP, PHIP, KLC1, ZBTB25, EIF4ENIF1, QKI, ADH5, TAF4, ANXA2, PHF20L1, DNAJC12, UBE2D1, CDYL2, MPRIP, PLPBP, SLC7A5, PCMT1, SELENOI, STEEP1, TSR2, TCEA1, ATG4A, CGGBP1, SGMS2, NUP160, TCFL5, CCNY, WAC, OTULINL, SIPA1L3, NAMPT, PRPF40A, MECOM, OPA1, RAB21, UPF3B, MNMIP1, NPR3, FAM217B, KIF13A, PRDX2, GDI2, MRE11, REEP3, ZMAT2, WASF2, ST7L, SLC16A3, UQCR10, SFXN5, PCGF5, UBE4B, NEDD4L, PPFIBP1, UBTD2, MVK, CHKA, PIP5KL1, CLOCK, CEP83, CNIH1, RNF20, PPL, PHKB, PLSCR1, CLCC1, SENP7, TM2D3, CINP, COX7A2L, RGS12, KDM6A, PTPRR, TCTN3, ISOC1, NT5E, CISD1, ZNF623, RHOQ, DDX6, COPS2, GOLT1B, KIF2A, RHOF, METTL21A, REEP1, CT83, ROR1, SLC11A2, ZFTRAF1, OCIAD1, ESYT2, PRIM2, DDX18, CD46, HSPBAP1, RABL3, PRR14L, SETD6, ARGLU1, NF1, ATPSCKMT, VMA21, NBR1, YIPF6, SLC71A1, FOXP1, VCPIP1, VCF2, FZD7, ARPC5L, PUM2, GTF3C4, STMN1, TPD52L2, SERAC1, TTBK2, IPO9, GNG12, WDR36, DCBLD1, TMEM47, TRIM35, PAICS, SPOCK1, PRPSAP1, SRSF3, TOR1B, SCAMP1, CKAP2, CD44, GORASP2, LMTK2, LYRM4, MARCHF7, PLPP2, MPP3, COX15, ACSL3, KIAA0753, LMAN1, ABHD13, ARAF, TRAPPC9, PPHLN1, CYCS, ESYT1, VKORC1L1, ECI1, PCMTD1, RC3H2, DDX46, ZFYVE1, TRAF7, SMARCA1, SLC7A6OS, ASPHD1, UNKL, SF3B3, CENPF, ARHGAP17, ISG20L2, GLCE, SMOC1, SNX5, PAFAH1B1, NAPG, SLC35F5, PTBP3, BRWD1, GOLPH3, CIAO1, MED16, TOP2B, METAP1, TMEM167B, ZSCAN5A, EHD1, MRGBP, MAFK, CYRIB, TCF12, PI4K2B, RALGAPB, ILKAP, PJA2, KNSTRN, MRPS14, ZBTB44, TMEM33, QDPR, CCNB1, COTL1, RBBP9, EEF2KMT, ABHD17C, CUL4B, PDGFC, RPL29, PLS3, SRGAP1, TRIO, IPPK, TMEM164, PIGK, RASAL2, RAB27B, NELFE, FBXO11, ATF1, CCND1, MOB1A, BLCAP, GRK5, CEP76, TRMT1L, ATM, NAA30, CCT6A, C3orf52, TBC1D17, UPRT, IDH3A, RGMB, DNAH14, WNT7B, SNAP47, RFX2, KHNYN, ITFG1, CERK, ATG12, SLC38A12, CDK13, RBPMS, HNRNPA2B1, FEZ2, ANAPC7, FANCI, BROX, CDK17, NSD1, PDGFA, NTPCR, GATAD2B, TJP1, STT3B, ZNF451, CHRAC1, COL4A5, NFE2L1, ARK2N, KRABD4, RRM2, DDX5, NAP1L5, DOT1L, FAM78A, TMLHE, SULT1A1, HDAC8, TCP11L1, TNPO1, ZNF124, POFUT1, PPP1R15B, CDC42EP3, TULP3, TBL1XR1, MEF2A, SLC38A10, CTBS, TAF1D, KLHL5, STRIP1, SEPTIN11, ZNF697, STXBP6, FASN, ARHGEF4, TOR1AIP2, NKIRAS1, SYF2, TNRC6A, CDKN1C, ACAD11, DCLK1, CENPV, CNTN1, BORA, DNAJC5, SUPT16H, RAB12, KIF20B, GTF2A1, EPC2, ADIPOR2, TACC1, BRI3, POLR1B, CTPS2, GBE1, PDS5A, APOL2, ATG5, LNPEP, ADAM10, CFLAR, SELENOK, AGO1, TOR1AIP1, BICC1, REEP5, SLAIN2, KTN1, SELENOF, ZHX3, MYH9, ATP6V1B2, TRIM33, ANXA9, SSR1, MYO9B, YWHAB, CDC14B, FANCA, SLC9B2, DLGAP5, ARHGAP11A, NPTN, NOTCH1, CENPI, ARHGEF17, ANKRD11, HSPA4L, APBB2, BMP2K, HNRNPA3, LRP11, INPP5K, CCDC25, IQCK, CALD1, DTNB, RAB18, PDHX, SCRN1, ILF2, RAB11A, SLC39A14, CLIC4, HSPD1, HMGB1, TMEM50A, FOXD1, VAPA, PLS1, UBQLN1, SPG11, HPDL, NUDCD1, MSH2, CHEK1, G2E3, YY1, ASXL2, MYO1C, SMC4, UTP6, ELOC, MAP7D3, CREBBP, PFKP, GPSM2, FIP1L1, RBM26, ASXL1, CNOT6, ZFP62, ACP2, SAP30BP, N4BP2, MAN2A1, LPGAT1, RSF1, ADNP, CCDC85C, IPO13, FRMD8, SLC22A15, VAPB, CLCN3, HASPIN, MAGEF1, ZNHIT6, HACD3, ELAPOR2, METTL4, SPTBN1, DENND4A, CPNE8, PSEN1, MRPL50, IL1RAP, AOC2, SNX18, LMF1, KATNBL1, JDP2, FAR1, ZEB1, ANKIB1, RPRD1B, TBC1D9B, ZNF200, DBNL, CIRBP, SPRYD7, BPNT1, DBT, OSBP2, SEPTIN10, SLC35E3, RABGEF1, TNS3, KDM5B, EIF1AD, PRPF38A, PARVB, BAZ2B, MRPS7, UHMK1, P2RY6, SEC62, GNAI1, HIGD1A, CBX2, OXR1, GTF3C3, UBASH3B, PHF20, CHORDC1, CALM1, ZFP82, EIF4E2, AP3D1, YIF1B, LANCL1, METTL1, CWF19L1, TIMM17A, ARID5B, GPATCH2, XPA, CLASP1, KYNU, ZRANB2, MKNK1, LATS1, PDK3, PKN2, ZNF639, SLC30A5, FRS2, DSCC1, SUMO3, KDELR2, ISCA1, STX4, PIK3R1, PARD3, MED21, PARD6G, FARP2, TMEM263, CHMP5, COBLL1, NCAPG, USP6NL, COX11, TRAK1, CLIP4, ELAC2, BLTP3B, GPR180, WTAP, ARL5A, KIF11, NES, ULK4, BRCA1, WDR48, PHLDA1, INPP5A, PEX11G, LMNB2, GPR107, THOC2, CSNK1A1, BRD9, TNFRSF11A, DCAF7, MCM10, BET1L, SLC25A46, PIGX, SLK, G3BP2, SMAD6, MSANTD2, COPA, ADAT2, RANBP3, AGAP3, HDLBP, ELP2, TPK1, ETS2, LTB4R, MYCBP, CGAS, GGA2, ARF4, TPM3, HDAC4, SNAP29, ZNF101, HDAC9, PDE10A, C3orf38, KCTD10, JPT2, EPHB2, NDUFA2, BCAP29, KDM2A, MAP4, PFDN4, UBA5, CNOT8, IPO7, MED13L, GNPTG, XPO1, NPAT, CSNK2A2, CSK, BACE1, FAM117B, RAD50, HIPK3, GET4, WDR26, TSPAN6, ITM2B, FOXK2, MRPS27, COX19, NIPBL, IGF1R, FNBP1, OSBPL6, CYB561, TRIM65, NUFIP1, ZNF544, PKNOX1, RGP1, RBM39, AKT3, IPO5, RPA1, DYNLT3, CPSF2, EEF1E1, TNFAIP8, CASK, CTNNB1, PEAK1, ZNF586, UBE2F, H3-5, GPN3, FXR1, FBXW8, ARHGEF40, HIVEP3, ADCY7, DNAJB6, STAG1, USP36, YTHDC2, SP3, GATA2, RNF2, BAG2, PGM2, TRIM37, BRI3BP, DDHD1, ANKLE2, STAU1, KATNAL1, DAZAP2, MTMR9, TXNDC5, AGFG1, CSNK1G3, SCYL2, IMPDH2, CDK1, DPYD, CDC50A, MTA3, DNAJC9, TBC1D15, SLC19A2, STKLD1, KCNAB2, C11orf58, PTK2, PSMC5, RAP2B, PLK2, LUC7L, GK5, YARS1, IGFBP3, RASA3, RANGAP1, PLPPR3, CAMSAP1, FANCB, CDC23, CARS2, AZIN1, DCTD, MAPK8, STK4, GOLM1, CTTN, CALU, EXOSC8, SEL1L, RBM10, HMGB3, INCENP, CEBPZ, NUP50, TACC2, DGCR2, TRPS1, TMEM181, PXDN, ATP1A1, TRMT13, CAMK1D, RELCH, ING1, SETX, RAB7A, SLC12A6, MZT1, RCC2, OTULIN, EIF3M, REPS2, KIFC3, ZMIZ1, EFNB2, PNISR, FHIP2A, MTOR, SMARCAD1, ZER1, TMEM59, PRDX3, PTS, TMEM97, NECAB3, PFKFB3, PARP3, DNLZ, MICAL3, MDFIC, NADK2, PPARA, RPS8, FSTL1, OSBPL3, BRD7, BRD4, TMEM45A, TTC28, UBL3, TYMS, ANKH, FUCA2, TMED10, ZDHHC3, BTBD3, HIPK2, WDR41, FAM120A, HNRNPR, SLC25A40, AKAP1, MYO1B, LIN9, TIMM10B, NAA15, MED10, TRIP11, PPIL4, NFE2L3, PDHA1, VAMP4, APOOL, CDC42BPA, MTARC1, ANKRD10, DIDO1, CELF2, PREPL, ZNF532, KLHL36, CSTF3, CORO1C, ZC3H14, DCUN1D2, NCOR1, MARCHF9, HES7, ACSF3, YIPF4, ARHGAP42, EIF5A2, NETO2, SMNDC1, TTC4, SPIN1, RSRC2, ANKRD40, EDRF1, FIGNL1, VCF1, UBE2B, TEAD1, CRNKL1, EIF4E, NTN1, SPTAN1, RBMX, SAP18, SCAF11, RNF44, BPTF, RPL4, DYNC1LI2, DTX3L, SLC12A8, YWHAE, STARD13, MANEAL, MBD1, EMP1, UBE2D2, SLMAP, CLPTM1L, FNDC3A, MATR3, B2M, FANCC, TDG, TGOLN2, GNB1, NSD2, PSPC1, FZD1, OSTC, ATXN1L, RRAGB, HPS5, MAST2, PBX3, CYSTM1, HNRNPDL, PSMD5, CHCHD1, CERS5, STAG2, BNIP3L, CENPK, EHMT1, EXD3, CROT, SETDB1, CENPA, ENAH, TTLL11, ZBED5, ARHGEF28, ORMDL1, CDCA4, DDX55, HPRT1, AFF4, PSME4, GLE1, SLC35F6, RBFOX2, IRAK4, RAC1, RAB4A, SIL1, VAMP3, DCAF12, RMDN1, ACVR2A, NEIL3, LAMC1, DNM1L, NDUFAF6, UBE2E2, FAM114A2, B3GALNT2, OSBPL10, PDXDC1, FUOM, RILPL2, APOL6, PCMTD2, SLC30A9, CTSL, TAX1BP1, MATCAP2, SPG21, CLEC16A, PTBP1, UQCC1, DDX56, METTL9, ETF1, UBE2D3, RRM1, ELK4, RAN, DYRK2, IFT54, CAV1, SREK1, BAIAP2L1, CWC22, VPS53, ATP7A, EEIG1, RBPJ, UACA, DDX21, ERCC1, CCNL1, TBCD, GID4, FGD6, NQO1, PAPLN, SLC19A1, RBM5, WLS, CCDC14, SAR1B, KHSRP, PHYKPL, SEC16A, PEX13, FECH, RNF111, MRPL30, KDM2B, CA13, FAM168A, ZNF696, ZMYM4, PRKAR1A, KIAA0586, SH3D19, GID8, IGF2BP1, PHF13, DENR, GOSR1, MRPL19, SRSF5, NMT2, RHOT1, KYAT3, LGALSL, PYCR3, APLP2, SLC67A2, RAB3GAP2, DLG5, PSMD12, DYNLL2, CRELD2, EIF3J, UBE2J1, AK4, PACS2, ZDHHC8, DNAJC16, GOLGA3, IBTK, FAM13B, HEXIM1, SUPT20H, BCAS2, ANKRD50, GNAQ, AGGF1, FAM81A, PCYT1A, SMURF2, ZWINT, ABLIM3, UPF1, TAF3, BDNF, ZNF148, ANKRD27, SH2D4A, METAP2, CAMSAP2, PDCD4, DCUN1D4, GSPT1, FZD8, GABARAPL2, PPIG, TXNDC9, CWC15, MAPK1, RHOBTB2, ARHGEF39, BCLAF1, LRP5, ZDHHC9, SLC35B4, RAB31, KLHL9, PAPOLA, GTF2H1, TENT2, ANAPC5, HDGFL3, WNK1, RAB27A, SKIL, NPHP3, PPAT, UBE2G1, MRNIP, HMGCR, PM20D2, GNA12, ITGB3BP, CCNK, PIMREG, SCARB2, RFC1, LARP4, RUSC1, FEM1C, DNASE2, UNC50, ALG14, BTG1, FYTTD1, VTA1, SPDL1, PSMA2, PLSCR3, ITCH, CBFB, PDS5B, U2SURP, MBTPS2, STXBP4, FOXC2, SFPQ, CHD4, SRSF11, RAD23B, MTF2, MECP2, H2AZ2, MEAF6, MRPS25, AGPS, RAB8B, RCL1, MFSD1, BBS10, NKRF, SH3GLB2, ITPR3, NPEPPS, RUBCN, PCNX2, SP100, FBXO3, QTMAN, HERC4, TCP1, MTMR10, NEK4, YWHAQ, ICMT, MMGT1, SLC25A39, CSNK1G1, DNAJB11, FZR1, TBC1D31, CNST, SENP5, VPS54, DDX24, MRTFA, ZMYM1, NAV2, TFDP1, LMBR1, DR1, TTC7A, TMEM248, ARL1, ACLY, MFAP3, BAZ1B, B3GAT3, KCMF1, B4GALT6, SLTM, CIP2A, SMIM13, C19orf12, UBFD1, CHST2, NENF, PTPRK, SENP6, MDH2, RIF1, GPATCH2L, PAPSS2, SH3GLB1, MSL1, PRDX6, SMAD5, WDR5B, DPY19L3, ZNF143, DLD, TGFA, ANGEL2, P4HTM, CDK12, RAD51C, WDR33, SZT2, VPS13C, RPL13, OPN3, SUMO2, ARIH2, CALM3, GPCPD1, TBC1D13, LEPROTL1, SMURF1, ACTL6A, TMF1, STK39, ANKRD28, POLR1G, ECD, SAMD12, ARFGAP3, YIPF5, PAWR, ZFP36L2, HELLS, UCHL5, TGFBR1, ZNF140, MOSPD1, NSF, FAM135A, FAM199X, DUSP22, MEAK7, NUDT5, ZDHHC20, WNT2B, QRICH1, CDS2, TIFA, RYK, DNAJC24, NDC1, RAP2C, EWSR1, ETNK1, DPY30, GNB5, XPO4, ANKFY1, FCHSD2, COL5A1, NHP2, AIG1, SMCHD1, HSDL1, GMCL1, RAP1A, SS18L1, KHDC4, ASAP2, ANLN, NIPA2, TMEM250, TIMM8A, DDX54, TRPC1, UTP15, AP3M1, PTGES3, ELP4, SHCBP1, TMEM120B, MRPS5, PPP1CB, CBX3, CERS6, FRMD4B, FAM3C, PSMB7, INF2, NASP, TMTC3, SLIRP, LMNB1, CPQ, SIN3A, INTS4, CSGALNACT1, SRI, RUNDC3A, LRRC14, MESD, KCTD3, SOAT1, TK1, RAB14, ILRUN, VDAC2, RANBP2, ANKRD46, FBXO21, TMX4, RAB10, PTGR3, UGDH, CAPRIN1, PHTF2, GDAP2, CIRSR, CEP63, PHLDB2, YIPF1, SMG1, HTATIP2, GPER1, AGPAT3, ACBD3, DNAJC2, TNKS2, CRIM1, TMCC1, ARHGAP32, VPS37A, TTC1, RNF214, ABCE1, VPS36, SARS1, CMPK1, GNAL, CNN3, FKBP1A, TOMM70, PATJ, OSER1, SMIM10L1, ENTPD6, DEDD, ZSCAN25, MOB1B, R3HCC1, DNASE1, M6PR, MLLT3, SLC9A6, AGO3, EPS15L1, FRMD3, CCDC93, BID, TRAPPC6B, GINS1, TRIP12, ING3, ATP2C1, IRF2BP2, KDM6B, SNRNP27, ZFAND4, ASB1, TMEM41B, WDR43, SCAI, ZNF800, RPTOR, JMJD8, SURF6, EDA, WDFY2, SYDE2, TOM1L1, TMEM106B, SKA3, MCM4, ATAD2B, MXD4, DNAJA2, NAA50, LTAP1, HTRA1, NRCAM, POP1, POLR1E, MAMLD1, ANP32E, TRAM2, EP400, VASP, ELL, TKT, HSDL2, TMEM209, YAP1, TCEAL9, PLIN2, YWHAZ, FBXW11, CREB1, CTTNBP2NL, RBM41, TTC39C, EVC, PPP2R2D, ITSN1, HSBP1, SLC7A1, AHCTF1, RERG, RSBN1L, NBN, TMEM14A, USP12, GNA13, AVL9, CTSB, ARIH1, VPS4B, CEMIP2, SGCB, HS1BP3, ZNF562, OSBPL8, BRD10, GMPR2, MTPAP, SDAD1, SDR39U1, FBXL14, ZKSCAN1, RNF149, YTHDF3, AKAP11, GDA, CLSPN, ARHGEF12, CENPL, SPTY2D1, MSANTD4, PHF3, ARHGAP12, KLHL42, SPRTN, PPP2R5C, TMEM167A, C15orf40, MIA3, CDK9, ACSL4, MNT, SRP14, CPNE7, RIPK1, VAV2, PGGT1B, SGMS1, RBL1, ICE2, JMJD4, INTS1, TNRC18, LONP2, MED14, SLC29A2, SEMA3C, CAV2, ATP5MG, SCO1, MED31, OXNAD1, ORMDL2, RC3H1, TRIQK, MAGOHB, LTBP1, RHEB, OAZ1, SPIRE1, GSK3B, ZBTB26, SNX3, PPP2R3A, PDXK, RALBP1, LTN1, CD55, FAM216A, SLC44A1, RPGR, PCBP2, NDUFA7, PFKFB2, SQSTM1, SOX13, CRBN, FBXO4, MGAT1, NEK7, C11orf71, SLC26A11, LMO4, NDUFA5, SUFU, PRDM2, TPMT, EMSY, SNX24, TRIP13, GARRE1, NOLC1, RAB9A, RHNO1, TSPAN13, PARPBP, TBC1D9, SLC66A2, TCF3, ZXDC, PERP, EXOC8, BRIP1, TBC1D16, NUB1, ARID2, AASDHPPT, CHD3, MCTP2, MAPKAPK2, CCNT2, VPS29, GAB2, SLC37A1, RRP15, PPP4R2, FN3KRP, FBXL3, ARFGEF1, RNF114, CNBP, TNFRSF10B, GNPNAT1, DAZAP1, TFPI, CFD, ZNF219, SLC35B1, DNAAF2, CYREN, XRCC3, CSTPP1, SDHC, DAP, TRAP1, SENP1, RCOR3, HSP90B1, PREX1, IQGAP1, SLC48A1, XPO5, CASKIN1, FUBP3, TTYH3, ENDOV, CSAD, CCDC191, RWDD4, NME7, UBE2R2, TENT5A, LCORL, SLC30A7, KIAA1328, RDX, TMEM267, PRMT6, MMUT, DNAJC11, PPIP5K2, PDE3B, NFYB, LARP4B, SFXN1, HAUS2, YIPF2, MMS22L, PCNX1, PTER, NLN, NONO, FAN1, L1CAM, FOXN3, TUT4, SLCO4A1, GGCX, HM13, ATAD2, SRP72, ASH1L, HSPA5, ACTG1, NUP43, NBEAL1, PTGER4, ASTN2, AKIRIN2, TLK1, PRDM5, SYNC, SCD, OSBPL9, SUSD1, GPATCH8, MAGI1, SNAPC1, MRPL3, VSIR, SLC36A4, NR2C2, BCL2L11, STX2, ZDHHC16, MAN1A2, THRB, LACTB2, GFPT1, SLC39A11, DTWD2, STK3, ERCC4, ARCN1, ARHGAP5, THRA, GAS6, DSEL, PIK3CD, BUB3, ZNF770, IFNAR1, CLCN5, CPEB4, SOX9, SVIP, KDM5A, DYRK1A, SDC2, LRRC8A, ACAT2, TSLIG3B, NRDC, EIF2S1, TUBGCP3, GRB10, G3BP1, PGK1, JPT1, CHAMP1, CHTOP, PJA1, RSBN1, WRN, ME3, C21orf58, SNX17, CA5B, SUB1, NUDT12, RRP1B, AFAP1, DNAJB1, PTPN21, CLK4, SSU72, ZDHHC5, DMD, KPNA3, GIGYF2, DSTN, NEU3, SRSF10, RGS20, IVD, KLF12, GALNT7, SHTN1, EPB41L4B, NCBP1, ATP11C, FBXO22, DEPDC1B, UBE2I, LIMCH1, KIFAP3, URI1, SANBR, HSPA4, TTC39A, MAP3K12, PPIL2, RER1, ADAM17, TP53BP1, SIKE1, PDHB, OTUD4, DNAJC21, SERF2, MAT2B, UBE2V2, C22orf39, POLR1A, SLF1, NCAPG2, RPS6KA3, CUL3, SKP1, RFC3, DOCK4, IDI1, IFRD1, NXN, STARD3NL, LRPAP1, KAT6A, THBS1, PGAP1, PPFIA1, HNRNPH1, UBXN2A, USP19, RAB3GAP1, ATP6AP2, UFM1, SEPHS1, SLC25A37, PUS7L, SMC3, RPS6KC1, SMAD2, PMS1, DCAF13, FNIP2, PGP, TRIOBP, SPATA33, ULK2, ATP5PB, PELI3, SMPD4, DEXI, PSMC6, PTPN4, PWWP2A, SKA2, ZNF519, TERF2, ELOA, SETD3, YME1L1, RB1CC1, CDK6, TIAL1, PITPNA, ZRANB1, TSN, IKBIP, ARB2A, ANTXR1, ATMIN, TRAPPC10, CRIPT, SPRED2, IVNS1ABP, HDDC2, MGA, PPM1B, STAT3, SOCS6, YAF2, SOS1, CRTAP, SYNJ2, RBM33, DBR1, DLGAP4, MRPS35, FANCL, PIAS1, DRC8, USP34, COMTD1, ANP32B, PCNX4, NFXL1, NANP, BET1, PHF10, PALS2, FGF2, FNBP1L, GOT1, MLH3, SHROOM3, CELF1, DENND5B, ALS2, SLC9A7, ZNF778, ZNF331, CCDC91, SEC61A2, PDE12, CSDE1, SMIM15, CANX, TMEM123, DCP1B, GPSM1, ZNF550, MTHFD2, GLS, PDLIM5, RFC2, WASHC4, CSNK1D, PPP1R13B, E2F3, DST, TTF2, HEG1, LETM1, RNF213, MAGED2, SFT2D2, ENY2, KNL1, RMND5A, STXBP5, WDR3, NAA25, LTO1, TLE3, LRRC75A, MAP1LC3B, UBE2N, RAB40B, COA7, RIOK1, TFAM, BMAL2, PIGN, NPAS2, PMEPA1, TMEM38B, INPP4A, OSBPL11, C14orf119, TFAP2A, GAPVD1, COX7C, ING2, STX8, PDPK1, GPAM, KCTD13, PRSS12, SAP30L, ZNF326, POLR3A, NECTIN3, RNF141, ZNF714, SHISAL1, DENND3, SF1, CBFA2T2, OPHN1, NIT2, S100PBP, ASPH, CHN1, MAGI3, PRKCI, MRTFB, RHOBTB3, DNAJA4, CCDC90B, KCNJ14, MOB3A, PSMG2, ARAP2, EIF4EBP2, NFYA, CDC73, KRT8, ZFPM1, CFAP36, CDC42SE2, MIA2, CCDC134, PRMT2, ADIPOR1, EIF2AK1, SECISBP2L, PTP4A1, NOM1, PDK1, SBF2, CLPX, ARMC8, REV1, SPTLC1, CLDND1, ACADM, EYA4, WWOX, TM9SF2, TOPBP1, CCNL2, BCOR, BTRC, IFIT5, ADAM9, STK38L, DOCK5, TCF4, MAGT1, FAM114A1, PTDSS2, ABLIM2, RBM4, MAST4, FRAS1, DYNC1LI1, MAL2, USP32, SF3A3, MBNL3, ST3GAL3, PPARGC1A, HNRNPD, SMAD4, CLIP2, AOPEP, HADH, CALCOCO2, MAP2K4, TMEM135, SMC5, KDM3A, PWWP3A, ANAPC13, NELFB, KPNA1, USP7, SPAG16, CDC42EP2, RBM4B, ARHGAP29, FAM120C, OGDH, PAXBP1, TMEM65, YWHAH, SNU13, GRPEL2, ZNF207, TMEM39A, ZNF318, NAA20, UBL4A, USP3, MKI67, RNASEH2C, MBD5, LRRC1, PURB, TIMP2, DENND5A, TIA1, PRPS2, NFIC, USP42, RLF, RPS19, NSD3, PEX1, HNRNPH3, DNHD1, STAT5B, POMT1, TFDP2, ARSK, ITGA3, FMR1, MED4, ASAH1, TRUB2, SNAPC5, RNF181, NHSL3, GTPBP1, HSF2BP, ZFYVE28, ZFAND5, ZNF431, NDFIP2, TMEM245, MSL3, NUP210, CFAP97, ZNF365, ATXN1, EHD4, XPNPEP3, CDCA2, HIVEP2, SGPL1, NUCB1, DIP2A, EFNA5, MIOS, BOD1L1, DONSON, UBR7, EAPP, MTCL1, SMARCE1, SERP1, CHSY1, INTS10, LRRK1, CREM, AUNIP, CTBP2, GPBP1L1, SNRPD1, SMC1A, ATAD1, HP1BP3, STRBP, MAP2K5, DICER1, PDCL, SEPTIN2, MTFR1, SSX2IP, OGT, FERMT2, PTEN, MDM4, PML, MAP3K13, WASF1, TINF2, CD164, CCT5, AKAP13
Column: 42003_2025_8097_MOESM3_ESM.xlsx-Table_S4-Supplementary_Table_4_NUDT21_regulated_APA_genes_by_PAS-seq_Related_to_Figure_3C_3K_3L

Paper: PMC12041481 (part 3 of 5)
